Paper: PMC6102813
Source: Rummagene, which extracts columns of genes from supplementary tables. Genes are given as human symbols even where the study used another organism, and not in the table's order.

Column: 13024_2018_277_MOESM3_ESM.docx-0-Gene
Caption: were run for all primers and efficiencies were all 100 ± 10% (Additional file **3**)  Table S3. List of primers used for qRT-PCR (DOCX 18 kb)
Genes (17): LST1, CSF1R, IL6, CEBPA, SPI1, HLA-DRA, CEBPB, TYROBP, MRC1, C3, TREM2, HLA-DMA, BDNF, PTPRC, MMP9, AIF1, GAPDH

Column: 13024_2018_277_MOESM3_ESM.docx-0-Protein
Caption: were run for all primers and efficiencies were all 100 ± 10% (Additional file **3**)  Table S3. List of primers used for qRT-PCR (DOCX 18 kb)
Genes (15): TYROBP, HLA-DRA, HLA-DMA, GAPDH, MRC1, TREM2, MMP9, AIF1, PTPRC, LST1, BDNF, IL6, SPI1, GFAP, C3

Column: 13024_2018_277_MOESM4_ESM.xlsx-Sheet1-Genes_OGS
Caption: was generated with fold changes > 1.5 and adjusted p-values < 0.001 (Additional file **4**)  Table S4. List of the top 180 differentially expressed genes from microarray analysis (XLSX 27 kb)
Genes (117): GPR34, TREM2, LAMB3, SCG2, GIMAP4, CLEC7A, HCLS1, MUSTN1, ADORA3, HS3ST2, PTCHD4, RELN, MGAM, CTSS, MYO7A, CSTA, TREM1, TNNT1, FCGR3A, FAT3, IL11, ASPN, DNER, HLF, RASGRP3, LRRC39, HAS2, MMP9, MX1, HLA-DRA, COL14A1, LILRB2, HERC5, CPA4, PTGDS, IFI44L, SERPINA9, OAS1, GIMAP7, AGT, C16orf89, SPI1, NETO2, IGFBP6, HPSE, TFPI2, C1QB, IGSF6, HIGD1B, CA12, MYH11, VAV1, G0S2, FCGBP, RSAD2, CDO1, GGTA1, CLEC4A, HLA-DMB, HPGDS, CD74, DCDC2, IQGAP2, SLC16A12, SFRP2, MPPED2, RARRES2, SEC16B, ADH1B, LST1, EGFL6, INHBE, DPP4, LILRA2, FYB1, PTPRC, CD84, ITIH2, CMPK2, KRT34, ADRA2A, CLEC5A, NPNT, RNASE1, AIF1, HEYL, VSIG4, PI16, CACNA2D3, TENM2, OGN, TLL1, OMD, SUSD3, CNTN4, TMEM97, FOLR2, IL26, MX2, GPR160, HLA-DPA1, AMTN, SNCAIP, AOC3, SLAMF7, ITGA8, ID4, CNR1, CLSTN2, RNASE6, GDF15, MS4A6A, CXCL14, CRABP2, CYBB, GNG2, MPEG1
